Source: Rummagene, which extracts columns of genes from supplementary tables. Genes are given as human symbols even where the study used another organism, and not in the table's order.

Genes (532): TMTC4, ELK4, PLXNC1, SMOX, ZSWIM8, PKDCC, GLE1, GJA1, HIGD1A, ATP6V0D2, PNPLA2, TNRC6B, RSPO2, CMTM6, SLCO2B1, FLVCR2, DIXDC1, PIAS4, GATB, POFUT3, FAM53B, CHD4, ZNF592, ASB5, TBL3, CCND1, ATPAF2, GPR146, CCNJL, DDX55, RRP36, ALDH1A3, SYNDIG1, ATP6V1C2, SESN1, KANSL1L, TRA2A, SLC39A11, SIRT5, NAV3, PDGFA, SCNN1B, UBAC1, TRIL, ARHGAP28, EEF2K, FAM78A, HDAC7, TSC22D1, PHC1, DEPDC5, AHSA1, MGST1, UTP23, CMTM7, TNFSF10, MED16, PDK4, MYCN, DGKH, TMED10, PYGB, FAAH, MSH2, PSMA6, BLNK, VIPR1, EVI2A, XBP1, CDON, GPSM1, PTPRD, DROSHA, FBF1, CCDC51, CCNF, ABCG1, ZNF207, CCAR1, MTMR4, IKBKB, DDX17, PWP1, F13B, GINS1, SEMA6B, F13A1, TPRA1, PRR5, ANKS1A, FAABTP, ZDHHC4, TSPAN14, NUP188, SDC4, PPEF1, ST3GAL1, TRIM2, SLC16A6, ZFP91, KLHL21, CHST13, NUDC, NCALD, HAVCR1, SPOP, GJC2, INO80D, ITGB5, ANKRA2, LPAR1, SDSL, CRLF3, UBE2V2, TNC, FEM1B, PTPRJ, POLE3, NUP214, L3MBTL2, KLHL22, ABTB3, ALAS1, ADGRD2, MPST, CNMD, ABHD10, TRIB1, CHIC2, NUFIP1, CRY2, GOLGB1, RPA2, CNRIP1, MAF, POMT1, KLHL8, STX6, ISLR2, IPMK, CYSLTR2, GLT8D1, APRT, PRPF38A, PMM1, LYN, PLTP, ABI2, IMPA2, SOAT1, RCSD1, MFN1, TNFRSF11A, ZEB2, CACNG2, CDAN1, OLFML3, CFAP44, PEX6, CXXC5, RCBTB2, BMP7, KCNK13, FCHSD2, PTX3, ASH1L, SHQ1, CDK6, CPXM2, B3GALNT2, SSBP2, KCNH6, XYLT1, PGR, DENND11, MMP23B, SLC7A6OS, HSPA8, PLAU, BRPF1, LRWD1, KLHL6, MIIP, DGCR6, PDXK, HSP90AA1, RGS7BP, HPGD, XRCC3, AFF1, PIGN, SEC24D, SDHD, KATNAL1, INTS8, RBMX, METRNL, FAM120B, CXCR4, ELL, TERT, PRKCH, TRRAP, LAMP1, TYRO3, GPR151, RIPOR2, RUNX1T1, DCBLD1, ZC3H11A, TEAD4, GRTP1, TCF7L2, BCL2L1, MCCC1, TPST1, PCTP, TGM3, C7orf25, PARD6B, ACOX2, RALA, HECW1, SNRPA1, PWWP2B, JMJD6, DNAJC11, P2RX4, SMCR8, DNAJC6, VEZF1, NCBP1, PDIK1L, TMEM123, RGCC, CCR9, TMEM237, ITPRIP, EAF1, HIPK1, ABCC6, ZNF710, ANGPTL4, CTR9, BAZ1B, CHAD, GEM, LCAT, ST8SIA1, RSRC2, ADAT2, CYP7B1, SLA, HMGN3, LBH, AARS2, BRD8, LGALS3, ZFPM1, ZHX3, FUBP1, PDCL, VIPAS39, TBC1D8, ZNF821, MCL1, PTPA, PANX3, SEH1L, SEC22C, TLNRD1, SNX2, CCDC167, CRYBG2, TSC2, DHRSX, CDK18, FOXK2, PPP1R17, HOMER3, ASB2, LGALS1, C9orf72, HMGCS1, ZNF598, DNALI1, MTSS1, ELP1, SLC37A1, DCLK2, CRCP, LTBP2, TUB, NT5DC2, TRMT6, ACSL1, P2RY2, CSGALNACT2, FLNB, ZFYVE21, AMOT, RASL11B, HOXA6, FBRSL1, TRMT61B, ZMYM3, CRACR2B, CNOT1, PI16, SAMSN1, DNAAF10, MEGF6, KRT20, TBCEL, RGS4, ZC3H12A, SKAP2, C1QTNF6, ZBTB11, MRPL58, AOPEP, NUP160, LRRK1, FGF10, PSEN2, GEMIN5, DGKZ, USP49, ANXA1, ADGRG1, HBB, ARHGEF10L, ENOX2, TP53BP1, B3GNT9, AREL1, SH3GL1, EXOSC9, RBM5, GPATCH2L, LIMD2, NCBP2, SLC43A2, RIMS4, PHACTR1, MCTP1, TPD52, PHYKPL, KCNK17, TADA2A, HECTD4, IRF4, KLHL4, SLC2A13, PTPN13, ZC4H2, SNED1, LRRC28, CREBBP, RGS1, INTS4, IRS1, PFKFB4, TGIF1, SLC4A5, DNAJA1, PTPRT, KIAA1958, CLEC3B, SECISBP2, MTR, TRIM37, ACOT9, MAP1LC3A, GCHFR, EGFR, ICMT, TMEM71, SLC2A12, SOCS1, RRBP1, ACKR2, SELENON, PDGFRB, MAP4K4, SLC40A1, ALKBH4, MSH6, PPIL2, BARD1, NOX4, INTS1, UQCRFS1, CLCN6, TMTC1, PPFIA4, TSC22D2, EXOC4, PAM, CAMTA1, TLL2, FAM117A, ARHGAP17, PIAS2, ASTE1, ZFP64, GRAMD2A, IL1RAP, NUS1, DDHD1, UTS2R, KCTD1, BLTP3A, SDE2, GPR141, VGLL4, HECA, NBL1, RHBDF1, PCDH1, PRDM1, WDHD1, IL13RA1, TIE1, MYO9A, LRRC75A, WSCD2, KCTD18, ZCCHC24, PCSK1, FEM1A, ALK, TSC1, ERCC6, LRMDA, BOC, KAT2A, BEAN1, RBM39, PSMG3, MYO18B, SETD7, CDC23, CLK4, IFNG, PDE4DIP, SERPINH1, EPB42, ACRBP, ADRA2A, CAMK2D, VEGFD, SH3GLB2, EIF4ENIF1, AMACR, FOXO3, TPH1, SAXO6, ZNF512B, NOVA1, PIRT, PIK3CD, CCDC30, SLC9A6, AGO3, CAV1, UBE4B, NGFR, TREML2, KCTD21, TPT1, GINS4, CREM, ABTB2, DEPDC1, RNF217, WDFY4, TUBB3, STAB2, TENT2, DDX52, TSEN54, MED14, UBN2, TIPE1, PLCB2, BANP, KLHL36, SLC41A1, CTLA4, DOCK8, PCDH10, OCRL, DNAJC21, ALS2CL, EPHA5, ARHGAP25, ENTPD1, SKIC3, NEK9, NR3C1, PKNOX1, RGS3, TBX3, TNFRSF25, DLL1, STK38, TSHZ3, NDUFB1, DHX29, CBX7, FANCF, IMPG2, BCL6, KLHDC2, GATA5, MLF1, DIP2B, ZNF608, SAT1, CENPV, RALGAPB, HHIPL1, SH3BP4, GTF3C3, SNTB1, KLHL3, SEMA3G, PIM3, ABCC8, DHTKD1, PINK1
Column: Table_1.xlsx-Table_S2-gene_name
Caption: the housekeeping gene and all primers of examined genes are described in Supplementary Table **S5**  Click here for additional data file

Genes (183): CMPK2, IMPG1, CSMD1, OPRL1, TMEM128, EPB42, HSPB2, AGXT, RABL6, DNAJC6, HMGN1, PARD6G, FAABTP, WT1, TMEM11, ALDH6A1, ZCCHC24, FAM184B, IKZF2, IRS1, MYLK4, CDH8, RSAD2, EPHA7, SLC35D3, CCDC117, CEP78, RAB4A, HNMT, CYP39A1, AMIGO2, SCUBE1, MAF, ITM2C, MYO19, ZNF207, MFSD2B, PRLHR, GPR158, C1QTNF6, GJA1, ZRSR2, SSX2IP, UTP23, SOX18, ZNF385C, LYSMD2, SPAM1, GTF2IRD1, MAPT, AAGAB, MYL1, RNLS, KCNT1, IFITM5, HBB, PACRG, ANKRD13B, ADORA2A, RBP1, NRAP, TMEM63C, FAM117A, GLOD5, FGF9, IMMP2L, ABCC8, TMEM144, POPDC2, PYGB, GALNT10, CCDC14, NPY5R, ASCL2, GADL1, CYGB, RPGR, ABCC9, PPM1D, SLC8B1, MCHR2, PLPPR4, PLS1, MAK, ZCCHC2, ERO1A, NTHL1, WFIKKN1, OIP5, CNTN1, RGR, SLITRK3, RPS6KA2, CACNG5, TBX20, TRHR, ATF4, LPAR5, PIGA, MC1R, MAFG, LRRC63, BSND, MC2R, SLC39A12, ZNFX1, ASS1, CACNA1D, CEP128, NIM1K, ZNF831, FOXE3, PHF11, KCTD21, NKIRAS2, TXLNB, COX16, MX1, CTNNA2, SHISAL2A, BAZ1B, CDH12, EGR4, KLHL8, CEP295, NDUFS4, KCNC1, GATA5, GPRIN1, TMEM220, TRIB2, CHRND, NPY2R, EXOSC1, SNTA1, CREBBP, GPR68, KCNH8, TRPV1, ZAP70, SLCO2B1, RNF213, FUBP1, MARVELD3, MST1, MAPK13, DPP4, CCDC59, SLC1A6, SRL, TUB, HS3ST5, OLFM4, BRI3BP, CDH18, THSD7A, GLT8D1, MYL3, TMEM52B, TRDMT1, PDCD7, HS3ST2, ZC3H18, EYA1, HSF5, CNGA1, RERGL, CUX2, IRX1, SRPX2, SYT4, PRSS35, PKD2L1, SLCO4C1, BNC1, ABI2, TENT2, ABCC5, MND1, TTC16, DENND5B, CPZ, GHRHR
Column: Table_1.xlsx-Table_S3-gene_novel_geneme
Caption: the housekeeping gene and all primers of examined genes are described in Supplementary Table **S5**  Click here for additional data file

Genes (236): TENT2, CACNA2D3, KHDRBS2, RHOJ, IL18, IFT56, CFAP44, PHYKPL, NIT2, FGFR4, ARHGAP17, NDEL1, AGO2, TRIM63, PSMC5, CNMD, FGF18, TGIF1, SLC16A6, GPRIN1, SULT1E1, CCDC59, TSPAN14, LGALS3, SNTB1, TMEM119, VGLL1, IRF4, KCTD1, ZBTB48, RABIF, POPDC2, PRKCH, AIPL1, BOC, RFK, ASPHD2, CRYBA1, HOXD12, CNGA1, IFT140, SERPINA4, CDK18, SEC22C, GZMM, PRR5, CREM, MAPT, ZBTB40, SLC35H1, PCDH7, HSPB2, RXFP1, ALAS1, CXCR4, WIPF2, RSRC2, KCTD21, BTBD19, RAB23, VAMP1, PRDM6, IPMK, EPHA5, SMCR8, GRXCR2, HDAC10, PHOSPHO2, CPA5, PHACTR1, CLIC3, CARD8, SRA1, NAV3, TRMT61B, FAM20B, EXOSC1, ADA, GPATCH2L, SEH1L, GTF2H4, MLF1, CDC42SE1, KCTD18, NHSL2, PTPN13, LRATD2, PPP1R17, WSCD2, TSEN54, CHRNA5, DNAJC21, CASP10, ESCO2, SLF1, B3GALNT2, LDLRAD4, PCSK1, HECW1, TNFSF10, PLAGL2, CCDC157, ATXN10, SHC3, TNFRSF11A, PGR, DIPK1B, MBOAT2, CLRN3, ZC3H12A, HTR1F, EXOSC9, SECISBP2, CTLA4, ELAC2, CCNF, EIF4ENIF1, MAP9, SNAP47, TPCN1, NR3C1, ANKS1A, RAB26, GPR141, ZFAND1, TPST1, PAOX, PPIC, SDHD, ALOX5, ZNF302, NRG3, PDK4, SLC18A2, HMGN1, CHRND, SLA, ANGPTL4, LRWD1, POLR3H, NPY2R, GORASP1, ENPP4, CEP57, PLSCR1, EPCIP, DCLK2, GDPD2, TAF1C, SLC6A17, GRIA3, TPM4, PEX7, TSPAN18, PCBD1, MYL1, MYO18B, PTX3, UBE4B, ICMT, CETN3, PIF1, HMGN3, CMPK2, TRPC7, TCIM, TCF7L2, BTRC, LRRC59, WFIKKN1, ZBTB11, PTPRJ, MC2R, MEGF6, USP49, RMP64, OPRL1, FRMD3, RPGR, KIAA1958, RHBDF1, BARD1, IFT88, RGS7BP, TSSK3, ABTB2, EVI2A, SOAT1, SLC1A2, LAMP1, ALKBH4, SOCS1, EFHD2, CLK1, GEM, ISLR2, RAD17, REEP1, KCND2, DERA, RGS4, VIPAS39, RSPO2, GRIA4, EZH1, DACT2, KIN, PANX3, ST6GALNAC2, PWWP2B, CCDC191, ERRFI1, SEPSECS, KIF26B, DROSHA, HMBS, RYR3, SMYD5, ORAI2, C1QBP, SYNPO, DENND2C, MCTP1, TIAL1, CORO2A, MYCN, LGR6, TMTC4, TMEM123, FAABTP, FOS, MEF2D, SLC2A10, UMODL1, TMEM150C, STK39
Column: Table_1.xlsx-Table_S4-gene_name
Caption: the housekeeping gene and all primers of examined genes are described in Supplementary Table **S5**  Click here for additional data file

Genes (13): CXCL8, CCND1, FTH1, CTLA4, LGALS1, ICOS, LAMP1, ZNF207, CREBBP, TNFSF10, BRI3BP, GJA1, SOCS1
Column: Table_1.xlsx-Table_S5-Unnamed_1
Caption: the housekeeping gene and all primers of examined genes are described in Supplementary Table **S5**  Click here for additional data file

Paper: PMC6055056
